Paper: PMC3521184
Source: Rummagene, which extracts columns of genes from supplementary tables. Genes are given as human symbols even where the study used another organism, and not in the table's order.

Column: 1752-0509-6-S2-S9.nxml--Enzyme
Caption: particular key enzymes on photosynthesis and biomass synthesis in C3 and C4 plants. Table **5**  The effects of key enzyme knockouts on optimal flux of biomass and CO2 fixationRubiscoRPIPrkRPETKTTALLOXAconitasesPGLPSPPAmylase isomerasePEPCPPDK
Genes (7): TKT RPIA PAQR7 HM13 RPE PEPC LOX
